Paper: PMC8716454
Source: Rummagene, which extracts columns of genes from supplementary tables. Genes are given as human symbols even where the study used another organism, and not in the table's order.

Column: Table_4.docx-0-Gene_Name
Caption: Click here for additional data file
Genes (19): ADAM9, CMTM6, CAST, GRIN1, HRH3, SYP, SEC24D, ANO6, SH3GLB1, CTBS, CHGA, RUNDC3A, ITGB1, PDZD4, MOB1A, CALU, AMER3, CPLX2, ACTL6B
